Paper: PMC9429337
Gene lists read by software from the paper's tables and supplementary files (Rummagene). Names were converted to human gene symbols, whatever the organism studied; row order is not kept.

Column: 40001_2022_Article_794.nxml--Description
Caption: the abundance of B cells (p = 2.03e−6), CD4 + T cells (p = **1**)  The correlation between RFX5 and immune-related biomarkers in STADCorCD8 + T cellCD8BT cell (general)CD3ECD2B cellCD79AMonocyteCSF1RTAMCD68IL10M1 macrophageIRF5PTGS2M2 macrophageVSIG4MS4A4ANeutrophilsITGAMCCR7Natural killer cellKIR2DL3KIR2DL4KIR3DL1KIR3DL2KIR3DL3KIR2DS4Dendritic cellHLA-DQB1HLA-DRAHLA-DPA1CD1CNRP1ITGAXTh1STAT4STAT1IFNGTNFTh2STAT6STAT5AIL13TfhIL21Th17IL17ATregCCR8STAT5BTGFB1T cell exhaustionCTLA4LAG3HAVCR2GZMB
Genes (42): MS4A4A IL13 CCR8 IL10 CTLA4 LAG3 ITGAX HLA-DRA VSIG4 HLA-DPA1 CD8B CSF1R STAT4 STAT6 CD2 IL17A KIR3DL2 IL21 KIR3DL3 HAVCR2 CD1C CD79A KIR2DL4 HLA-DQB1 IRF5 GZMB STIM1 ITGAM IFNG STAT5A NRP1 TGFB1 CD68 CCR7 STAT1 PTGS2 TNF STAT5B KIR2DS4 KIR2DL3 CD3E KIR3DL1
